Paper: PMC9552440
Gene lists read by software from the paper's tables and supplementary files (Rummagene). Names were converted to human gene symbols, whatever the organism studied; row order is not kept.

Column: 12859_2022_4970_MOESM3_ESM.docx-0-mRNA_features
Caption: from a combination of the top 100 mRNAs and 100 methylation features (Additional file **3**)  Additional file 3: Table S1. Top 100 mRNAs or 100 methylation features of the whole TCGA dataset
Genes (93): ADAM22, ADPRH, ALDH5A1, ANKRD16, ANKRD26, ANXA5, APOBEC3F, APOBEC3G, ARMCX4, ARPP21, ARSD, ATAD1, B3GNT5, BCL2L12, BCL7A, CASP6, CASP8, CCSER2, CEP112, CGAS, CLASP2, CNRIP1, CSMD3, CTIF, DCTD, DMAC2L, DNM3, EFEMP2, EVC2, FAM114A1, FBXL20, FBXO17, FBXO25, FCHSD1, FCHSD2, FHL3, FRY, FUCA2, GALM, GDPD1, GLA, GNG12, GNG5, GSAP, GSDMD, HDAC4, IQGAP1, KDELR1, LASP1NB, MAPK8, MAPT, MICU1, MSN, NALF1, NMI, PDZD8, PHYHIPL, POU6F1, PRICKLE3, QNG1, RAB34, RBSN, REEP4, REXO2, RIPK1, RNF135, SCAPER, SDF4, SHISA7, SLC2A10, SLC30A7, SLC39A1, SLC43A3, SLITRK5, SP100, SP140L, SPATS2L, SWAP70, SYDE1, TBC1D1, TGIF1, TMBIM1, TNRC6C, TRIP6, TTC3, TUB, WAC, XKR8, ZDHHC12, ZMYND11, ZNF248, ZNF25, ZNF33A

Column: 12859_2022_4970_MOESM3_ESM.docx-0-Methylation_features
Caption: from a combination of the top 100 mRNAs and 100 methylation features (Additional file **3**)  Additional file 3: Table S1. Top 100 mRNAs or 100 methylation features of the whole TCGA dataset
Genes (84): AACS, ABCA2, ABCA4, ANKRD6, ASH1L, ATP6V1G2, BNIPL, BRD2, C6orf136, CCN6, CHFR, CIITA, CLCN7, CNOT1, CPSF1, CSNK2B, CYTH1, DBN1, DOK7, ERMAP, EZR, FHIP2B, FMOD, FOXK2, GGA2, HRH1, IRF9, ITGAX, JAG1, KAT6B, KIAA0930, KLHL2, KMT2C, LIF, LMF2, LPIN1, LRP12, MAP7D1, MDK, MICAL3, NAA40, NECTIN1, NF1, NFATC4, NINJ1, NSD2, OAS2, OGG1, PARVB, PC, PCGF3, PIGG, PPM1M, PRDM15, PTDSS2, RAC2, RHBDD2, SART1, SLC1A5, SLC45A1, SLC4A10, SMARCA4, SPG7, SRRM2, STK25, TAGLN2, TAP2, TBCD, TCF3, TLCD3B, TMEM106A, TMEM247, TMEM94, TPST2, TRAPPC12, TUBB2A, TYK2, USP49, VARS1, VPS51, WDR88, ZCCHC14, ZSCAN5A, ZSWIM8
